Source: Rummagene, which extracts columns of genes from supplementary tables. Genes are given as human symbols even where the study used another organism, and not in the table's order.

Genes (314): ABHD14A-ACY1, ABHD4, ACBD4, ACBD7, ACOXL, ADAD2, AMER3, ANKDD1B, ANKHD1-EIF4EBP3, ANKMY1, ANKRD36C, ANKRD39, ANKRD52, ANKRD62, ARK2N, ATXN7L2, BEND2, BEND4, BTBD16, BTBD18, C10orf120, C10orf62, C10orf71, C12orf42, C12orf71, C15orf40, C15orf61, C15orf62, C16orf86, C19orf44, C1orf52, C3orf22, C4orf50, C7orf25, C8orf34, C8orf74, C9orf43, C9orf50, C9orf85, CC2D2B, CCDC102A, CCDC116, CCDC13, CCDC142, CCDC146, CCDC148, CCDC158, CCDC172, CCDC177, CCDC178, CCDC18, CCDC24, CCDC38, CCDC42, CCDC85A, CCDC92, CCER1, CCNI2, CCNP, CCZ1B, CD164L2, CDHR4, CDKL4, CDPF1, CENATAC, CEP43, CFAP20DC, CFAP251, CFAP92, CHP2, CIMAP1C, CIMAP1D, CIMIP2B, CPSF4L, CRACDL, CRIP3, CXorf38, CYP27C1, DAPL1, DDTL, DEFB127, DNAJC18, DRC12, DTWD2, DYNC2I1, DYNLT2, EFCAB13, EFCAB8, EIF4E1B, ELAPOR1, ELAPOR2, ENDOV, ENOPH1, EVPLL, EXD1, EXD3, FAM131C, FAM151B, FAM162B, FAM167B, FAM184A, FAM187B, FAM217A, FAM221A, FAM228A, FAM47E-STBD1, FGFBP3, FHIP1A, FHIP2B, FOXB2, FSD2, FSTL4, GAB4, GARIN1A, GLOD5, GLT1D1, GLTPD2, GOLM2, GPALPP1, GPR149, GPR160, HDDC3, HDGFL1, HEATR5A, HHIPL1, HMCN2, HSBP1L1, IAH1, ICA1L, IFFO2, IGSF22, INS-IGF2, IQCF6, IRAG1, ISY1-RAB43, KBTBD3, KCTD19, KLHDC7B, KLHL30, KLHL32, KLHL33, KRABD2, KRTAP10-12, KRTAP5-5, LANCL3, LCNL1, LENG9, LGALS9C, LRRC20, LSMEM1, LY75-CD302, MAGIX, MCF2L2, MEDAG, METTL24, METTL25, MFSD6L, MNMIP1, MOB3A, MS4A15, MSANTD4, MTFR1L, MTMR10, MYBPHL, MYLK4, NAA40, NCMAP, NHSL1, NHSL2, NIPAL1, NOPCHAP1, NOXRED1, NT5DC4, ODAD3, OR10J1, OR13H1, OR1E1, OR1E2, OR1I1, OR2A2, OR3A2, OR51D1, OR6B3, OSGEPL1, OXER1, PABIR1, PALS1, PCED1B, PDZD9, PGBD2, PIERCE2, PLA2G4E, PLA2G7, PLEKHD1, PODNL1, POLR1F, POM121L2, POU5F2, PP2D1, PPP1R36, PRR14L, PRR22, PRR23B, PRR23C, PSAPL1, PTGES3L, RAD21L1, RASL12, RBM18, RBM43, RBM44, RBM46, RFESD, RINL, RNF113B, RNF175, RPS10-NUDT3, RUFY4, RWDD1, SAMD3, SAPCD1, SBK2, SCGB2A1, SCGB2A2, SCML4, SERPINA11, SH2D7, SLC23A3, SMIM10, SNX29, SOWAHD, SPATA21, SPATA3, SPATA31E1, SPATA32, SPATA6L, SRBD1, SRRM3, STK32A, STON1-GTF2A1L, STPG2, TAMALIN, TBC1D21, TCAIM, TCERG1L, TEKTIP1, TET2, TEX26, TEX9, TMCO4, TMCO5A, TMEM106A, TMEM116, TMEM117, TMEM132C, TMEM145, TMEM171, TMEM179, TMEM236, TMEM52, TNFSF12-TNFSF13, TPRG1, TRIM43, TRPC7, TSLIG3C, TTC27, TVP23C, UCP1, USP43, USP51, VCF2, VSTM5, VWA5B1, WDR27, WDR31, WDR54, WDR87, WDR88, WFDC10A, XKR6, XKR8, ZC3H10, ZC3H6, ZCWPW2, ZDHHC1, ZFP82, ZIM2, ZNF28, ZNF280B, ZNF354B, ZNF425, ZNF433, ZNF442, ZNF471, ZNF474, ZNF485, ZNF525, ZNF541, ZNF544, ZNF556, ZNF575, ZNF578, ZNF587B, ZNF594, ZNF665, ZNF709, ZNF747, ZNF772, ZNF808, ZNF841, ZNF843, ZNF844, ZNF860, ZNF878
Column: 41467_2024_50426_MOESM4_ESM.xlsx-Fig_S4c-CTCF

Genes (481): AADACL3, AADACL4, ABHD12B, ACTR3C, ACTR8, AGAP6, ANKRD34C, APC, ARHGEF33, ARHGEF35, ARK2C, ARL13A, ASB14, ASB15, ASB17, ASB18, BCL2L15, BOD1L2, BTNL9, C10orf53, C1QTNF7, C1orf141, C1orf162, C1orf185, C1orf56, C2orf78, C4orf17, C4orf51, C6orf163, C9orf153, CCDC17, CCDC180, CCDC27, CCDC54, CCDC60, CD101, CD200R1L, CDK6, CIMIP4, CIMIP7, CIROZ, CLDN22, CLEC4F, CLRN3, CTAGE9, CXorf65, DAW1, DCAF12L1, DCAF4L1, DCAF8L2, DDI1, DEFB104A, DEFB107A, DEFB112, DEFB113, DEFB136, DNAI3, DUSP29, DYDC2, DYNLT5, EFCAB10, EGF, ENTHD1, EPCIP, EPGN, ERBB2, ERBB4, ERICH2, ESR1, ESR2, ETV3L, FAM151A, FAM170B, FAM186A, FAM186B, FAM194C, FAM25C, FAM47A, FAM47B, FAM47C, FANCD2OS, FBXW10, FDXACB1, FGFR3, FMR1NB, FNDC7, FNDC9, FOXD4L5, FRG2B, FRG2C, G6PC1, GAPT, GARIN2, GARIN3, GARIN6, GLB1L3, GOLGA6D, GOLGA6L10, GOLGA8R, HAPLN3, HEATR4, HOATZ, IBSP, IGIP, IGLL5, IHO1, IL11, IQCF1, IQCF2, IQCF3, ITIH6, KBTBD12, KLRC4-KLRK1, KRT8, KRTAP10-10, KRTAP19-2, KRTAP19-4, KRTAP19-6, KRTAP19-8, KRTAP20-1, KRTAP20-3, KRTAP20-4, KRTAP21-1, KRTAP23-1, KRTAP25-1, KRTAP26-1, KRTAP27-1, KRTAP4-6, KRTAP4-7, LAX1, LDLRAD2, LGALS9B, LMOD1, LRIT2, LRRC39, LRRC43, LRRC66, LRRC70, LRTM3, LSMEM2, LYG1, LZTR1, MAGEB18, MITD1, MKI67, MROH7, NAT1, NCOR1, NRG1, NRN1L, NT5C1B-RDH14, NTPCR, NTRK2, NUTM2B, NUTM2F, NUTM2G, NXPE1, NXPE2, OR10A2, OR10A3, OR10A4, OR10A6, OR10A7, OR10AD1, OR10AG1, OR10C1, OR10D3, OR10G2, OR10G3, OR10G7, OR10G8, OR10G9, OR10H2, OR10H4, OR10Q1, OR10S1, OR10V1, OR10W1, OR11A1, OR11G2, OR11H4, OR12D3, OR13A1, OR13C2, OR13C3, OR13C4, OR13C5, OR13C8, OR13C9, OR13D1, OR13F1, OR14J1, OR1B1, OR1D5, OR1G1, OR1J1, OR1J2, OR1J4, OR1L3, OR1L4, OR1L6, OR1L8, OR1M1, OR1N1, OR1S1, OR1S2, OR2A1, OR2A12, OR2A14, OR2A42, OR2AG1, OR2AG2, OR2D3, OR2F2, OR2K2, OR2S2, OR2V2, OR2Y1, OR2Z1, OR3A1, OR4A15, OR4A47, OR4B1, OR4C12, OR4C15, OR4C16, OR4C3, OR4C6, OR4D10, OR4D5, OR4D6, OR4D9, OR4F17, OR4K13, OR4K14, OR4K15, OR4K17, OR4L1, OR4N4, OR4N5, OR4P4, OR4S1, OR4S2, OR4X1, OR4X2, OR51A2, OR51A4, OR51A7, OR51B2, OR51B4, OR51B5, OR51B6, OR51F1, OR51F2, OR51G1, OR51G2, OR51M1, OR51T1, OR51V1, OR52A1, OR52A5, OR52B2, OR52B4, OR52B6, OR52D1, OR52E2, OR52E4, OR52E6, OR52E8, OR52H1, OR52I1, OR52I2, OR52J3, OR52K1, OR52K2, OR52L1, OR52M1, OR52N1, OR52N2, OR52N4, OR52N5, OR52R1, OR52W1, OR56A1, OR56A3, OR56A4, OR56B1, OR56B4, OR5A2, OR5AC2, OR5AK2, OR5AP2, OR5AR1, OR5AS1, OR5AU1, OR5B12, OR5B17, OR5B2, OR5B21, OR5B3, OR5C1, OR5D13, OR5D14, OR5D16, OR5D18, OR5H1, OR5H14, OR5H15, OR5H2, OR5H6, OR5J2, OR5K1, OR5K2, OR5K3, OR5K4, OR5L1, OR5L2, OR5M1, OR5M10, OR5M11, OR5M3, OR5M8, OR5M9, OR5P2, OR5P3, OR5T1, OR5T2, OR5T3, OR5V1, OR5W2, OR6C1, OR6C2, OR6C3, OR6C4, OR6C6, OR6C65, OR6C68, OR6C70, OR6C74, OR6C76, OR6M1, OR6S1, OR6T1, OR6V1, OR6X1, OR7D2, OR7G1, OR7G3, OR8B12, OR8B4, OR8B8, OR8D1, OR8D2, OR8D4, OR8G5, OR8H1, OR8H2, OR8H3, OR8I2, OR8J1, OR8K1, OR8K3, OR8K5, OR8U1, OR8U3, OR9A2, OR9G1, OR9G4, OR9K2, OR9Q1, OR9Q2, PABPC1L2B, PATE2, PATE3, PATE4, PIK3R1, PLA2G2C, PLAC8L1, PLEKHG7, PNLDC1, POTEC, PRAMEF1, PRAMEF10, PRAMEF11, PRAMEF12, PRAMEF14, PRAMEF15, PRAMEF17, PRAMEF19, PRAMEF2, PRAMEF20, PRAMEF4, PRAMEF7, PRAMEF8, PRRT4, PRSS57, R3HCC1, RAB41, RANBP6, RBMXL3, RHOXF2B, RLIG1, RNASE10, RNASE12, RNF133, RNF148, ROPN1B, SERPINE3, SETD4, SH2D4B, SIRPB2, SLC35G3, SLC5A9, SMCO1, SMCO3, SMIM21, SNX22, SPACA7, SPATA31A1, SPATA31D1, SPATA31F1, SPATA31G1, SPATA31H1, SPATS1, SPDYE2B, SPINK14, SPINK8, SPMIP2, SSX4B, STMN4, SYCE1L, SYNPO2L, SYTL3, TASL, TBC1D28, TCEAL5, TCEANC, TEKTL1, TEX36, TMED8, TMEM190, TMEM200C, TMEM202, TMEM213, TMEM225, TMEM252, TMEM40, TMEM63C, TMPRSS11F, TMPRSS7, TP63, TRIM49B, TRIM49C, TRIM51, TRIM77, TRIML1, TSGA13, TTLL10, TTLL2, UBAP1L, UBQLNL, USP50, WWOX, ZC2HC1B, ZCCHC13, ZFP92, ZIM3, ZNF416, ZNF454, ZNF501, ZNF502, ZNF583, ZNF648, ZNF662, ZNF705A, ZNF763, ZNF791, ZNG1E, ZSCAN23, ZSCAN5B, ZSWIM5
Column: 41467_2024_50426_MOESM4_ESM.xlsx-Fig_S4c-Hi-C

Genes (1955): AADACL2, AADACL3, AADACL4, ABCB6, ABCC1, ABCG2, ABHD12B, ABHD13, ABHD14A-ACY1, ABHD4, ABHD8, ACBD4, ACBD7, ACCSL, ACOXL, ACTB, ACTL10, ACTR10, ACTR3B, ACTR3C, ACTR5, ACTR8, ACVR1B, ADAD2, ADCK1, ADIPOQ, ADIPOR1, ADIPOR2, ADM5, AFTPH, AGAP5, AGAP6, AKNAD1, AKT1, AKT2, ALOX12, ALOX5, AMER3, AMMECR1L, ANKDD1A, ANKDD1B, ANKEF1, ANKHD1-EIF4EBP3, ANKMY1, ANKRD24, ANKRD29, ANKRD30A, ANKRD33, ANKRD34C, ANKRD36C, ANKRD39, ANKRD42, ANKRD52, ANKRD62, ANKRD65, ANKRD66, ANLN, ANO9, APC, APRT, AR, ARB2A, AREG, ARF6, ARHGAP4, ARHGEF33, ARHGEF35, ARHGEF5, ARID1A, ARID1B, ARID2, ARK2C, ARK2N, ARL13A, ARLN, ARMC12, ARRDC5, ASB14, ASB15, ASB17, ASB18, ASPDH, ASTE1, ASXL1, ATM, ATOSB, ATP1B4, ATR, ATRAID, ATRX, ATXN7L1, ATXN7L2, AXDND1, AXIN1, B3GNT9, BAD, BAG1, BAP1, BARD1, BAX, BBS9, BCL10, BCL2, BCL2A1, BCL2L1, BCL2L13, BCL2L15, BCL3, BCOR, BCR, BEND2, BEND4, BEND5, BFAR, BHLHE22, BIRC5, BIVM-ERCC5, BLVRA, BMP15, BMP6, BOD1L2, BPIFA2, BPIFA3, BRAF, BRCA1, BRCA2, BRCC3, BRD10, BRICD5, BRIP1, BRME1, BTBD16, BTBD18, BTBD6, BTG1, BTNL9, BUB1B, BUD13, C10orf105, C10orf120, C10orf53, C10orf62, C10orf71, C11orf58, C11orf65, C11orf71, C12orf42, C12orf43, C12orf71, C15orf40, C15orf61, C15orf62, C16orf86, C16orf89, C16orf90, C16orf96, C18orf21, C18orf32, C19orf18, C19orf25, C19orf44, C19orf47, C19orf53, C1QTNF7, C1orf105, C1orf141, C1orf162, C1orf185, C1orf198, C1orf50, C1orf52, C1orf53, C1orf56, C20orf173, C20orf202, C22orf42, C2CD4D, C2orf66, C2orf76, C2orf78, C3orf22, C3orf38, C3orf62, C4orf17, C4orf33, C4orf50, C4orf51, C5orf15, C5orf34, C5orf52, C6orf118, C6orf136, C6orf163, C6orf47, C6orf58, C7orf25, C8orf34, C8orf74, C9orf153, C9orf43, C9orf50, C9orf57, C9orf78, C9orf85, CALCOCO1, CASP3, CASP8, CASP9, CAV1, CBFB, CBLB, CC2D2B, CCDC102A, CCDC107, CCDC116, CCDC13, CCDC142, CCDC146, CCDC148, CCDC158, CCDC159, CCDC166, CCDC167, CCDC169, CCDC17, CCDC171, CCDC172, CCDC177, CCDC178, CCDC18, CCDC180, CCDC24, CCDC27, CCDC38, CCDC42, CCDC54, CCDC60, CCDC61, CCDC70, CCDC71, CCDC85A, CCDC85C, CCDC9, CCDC92, CCER1, CCL16, CCNB1, CCND1, CCND2, CCND3, CCNE1, CCNE2, CCNI2, CCNJL, CCNP, CCR5, CCZ1B, CD101, CD164L2, CD200R1L, CD274, CD38, CD4, CD40, CD44, CD74, CD99, CDC20, CDC6, CDH1, CDH11, CDH3, CDHR4, CDIN1, CDK2, CDK6, CDKL4, CDKN1A, CDKN1B, CDPF1, CEACAM18, CENATAC, CENPF, CEP170B, CEP20, CEP43, CEP55, CEP57L1, CES4A, CFAP141, CFAP20DC, CFAP251, CFAP91, CFAP92, CFI, CHD1, CHEK2, CHP2, CHUK, CIC, CIMAP1C, CIMAP1D, CIMIP2A, CIMIP2B, CIMIP4, CIMIP7, CIROZ, CITED2, CKLF-CMTM1, CKS1B, CLDN20, CLDN22, CLEC4F, CLRN3, CLTCL1, CMC4, CNOT3, COMMD3-BMI1, COQ10A, CORO7-PAM16, COX10, CPED1, CPSF4L, CRACDL, CREBBP, CRIP3, CSTL1, CSTPP1, CTAGE15, CTAGE6, CTAGE8, CTAGE9, CTCF, CTNNB1, CTSD, CTXN2, CUX1, CWF19L2, CXXC5, CXorf38, CXorf65, CXorf66, CYB561D1, CYB5R5, CYP19A1, CYP27C1, CYTH1, DAPL1, DAW1, DBX1, DCAF12, DCAF12L1, DCAF12L2, DCAF4L1, DCAF8L1, DCAF8L2, DCDC2B, DCUN1D2, DDI1, DDIT4, DDTL, DDX5, DDX53, DDX55, DEFB104A, DEFB107A, DEFB108B, DEFB110, DEFB112, DEFB113, DEFB115, DEFB116, DEFB125, DEFB127, DEFB128, DEFB129, DEFB132, DEFB136, DEMA1, DENND6A, DEPDC4, DHX35, DHX57, DICER1, DIRAS3, DLC1, DNAAF6, DNAI3, DNAI4, DNAI7, DNAJC18, DNAJC25, DNAJC28, DNMT3A, DORIP1, DQX1, DRC10, DRC12, DTWD2, DUS3L, DUSP29, DYDC2, DYNC2I1, DYNC2I2, DYNLT2, DYNLT2B, DYNLT5, E2F1, E2F2, E2F3, E2F4, ECHDC3, ECT2L, EDEM1, EFCAB10, EFCAB13, EFCAB8, EFCC1, EGF, EGFR, EIF2AK2, EIF4E1B, ELANE, ELAPOR1, ELAPOR2, ELFN2, ELOF1, ENDOV, ENOPH1, ENTHD1, EP300, EPCIP, EPDR1, EPGN, EPOR, ERBB2, ERBB3, ERBB4, ERCC4, EREG, ERF, ERICH2, ERVMER34-1, ERVV-1, ESR1, ESR2, ESRRA, ETS1, ETS2, ETV3L, EVPLL, EXD1, EXD3, EXO1, EXT2, F2RL1, F3, FAHD2B, FAM114A2, FAM131A, FAM131C, FAM133A, FAM135B, FAM13C, FAM151A, FAM151B, FAM161B, FAM162B, FAM167B, FAM170B, FAM171A2, FAM174A, FAM177B, FAM180A, FAM180B, FAM181A, FAM184A, FAM184B, FAM185A, FAM186A, FAM186B, FAM187B, FAM193A, FAM194C, FAM217A, FAM221A, FAM221B, FAM227A, FAM228A, FAM229A, FAM25C, FAM47A, FAM47B, FAM47C, FAM47E-STBD1, FAM78B, FANCD2OS, FAS, FASLG, FBLL1, FBLN2, FBXO48, FBXW10, FBXW7, FCGR3A, FDXACB1, FEN1, FGF2, FGFBP3, FGFR1, FGFR2, FGFR3, FGFR4, FHAD1, FHIP1A, FHIP1B, FHIP2B, FMR1NB, FNDC7, FNDC9, FOS, FOSL1, FOXA1, FOXB2, FOXC1, FOXD4L5, FOXD4L6, FOXO1, FOXO3, FOXP1, FPGT-TNNI3K, FRAS1, FRG2B, FRG2C, FSAF1, FSD2, FSTL4, FSTL5, FXYD6-FXYD2, G6PC1, GAB4, GABPB2, GAPDH, GAPT, GARIN1A, GARIN1B, GARIN2, GARIN3, GARIN4, GARIN5A, GARIN5B, GARIN6, GARRE1, GATA3, GC, GCNT7, GCSAML, GDF9, GFAP, GFUS, GHSR, GIN1, GJA1, GJB2, GLB1L, GLB1L3, GLOD4, GLOD5, GLT1D1, GLT8D2, GLTPD2, GNAS, GNG8, GOLGA6B, GOLGA6C, GOLGA6D, GOLGA6L10, GOLGA6L2, GOLGA6L6, GOLGA6L9, GOLGA8M, GOLGA8R, GOLM2, GPALPP1, GPATCH1, GPATCH11, GPBP1L1, GPN2, GPR149, GPR155, GPR160, GRAMD1A, GRB2, GRB7, GRTP1, GSTP1, GTSF1L, HAPLN3, HDAC1, HDDC3, HDGFL1, HDHD2, HDHD3, HEATR4, HEATR5A, HEATR5B, HFE, HHIPL1, HIF1A, HIGD2B, HMCN2, HMGA1, HMGXB3, HNF1A, HNRNPA1L2, HNRNPCL1, HNRNPUL2, HOATZ, HOXA1, HPR, HRAS, HRG, HSBP1L1, HSD17B7, HSFX1, HSFX2, HTRA1, IAH1, IBSP, ICA1L, IFFO2, IGF1, IGF2, IGIP, IGLL5, IGSF22, IGSF3, IHO1, IKBKE, IL11, IL1R1, IL2RA, IL40, INO80E, INS, INS-IGF2, IPCEF1, IQCC, IQCF1, IQCF2, IQCF3, IQCF5, IQCF6, IRAG1, IRAG2, IRS1, IRS4, ISY1-RAB43, ITGA2, ITGB1, ITGB3, ITIH6, ITPRIPL1, JMJD4, JUN, JUNB, JUP, KASH5, KATNIP, KBTBD12, KBTBD3, KCTD19, KDM6A, KDR, KIAA1614, KIAA1755, KIAA2013, KIF2C, KLC4, KLHDC7B, KLHL25, KLHL26, KLHL30, KLHL32, KLHL33, KLHL34, KLRC4-KLRK1, KMT2A, KMT2C, KMT2D, KNOP1, KRABD2, KRABD3, KRABD5, KRAS, KRT14, KRT17, KRT5, KRT8, KRTAP10-1, KRTAP10-10, KRTAP10-11, KRTAP10-12, KRTAP10-2, KRTAP10-3, KRTAP10-4, KRTAP10-5, KRTAP10-6, KRTAP10-7, KRTAP10-8, KRTAP12-1, KRTAP12-2, KRTAP12-3, KRTAP13-2, KRTAP13-3, KRTAP13-4, KRTAP15-1, KRTAP17-1, KRTAP19-1, KRTAP19-2, KRTAP19-4, KRTAP19-6, KRTAP19-7, KRTAP19-8, KRTAP2-2, KRTAP2-4, KRTAP20-1, KRTAP20-2, KRTAP20-3, KRTAP20-4, KRTAP21-1, KRTAP21-2, KRTAP23-1, KRTAP25-1, KRTAP26-1, KRTAP27-1, KRTAP3-2, KRTAP4-11, KRTAP4-12, KRTAP4-6, KRTAP4-7, KRTAP4-8, KRTAP5-2, KRTAP5-4, KRTAP5-5, KRTAP6-3, KRTAP8-1, KTI12, LAMTOR2, LANCL3, LAX1, LCE6A, LCN2, LCNL1, LDAF1, LDHAL6B, LDLRAD1, LDLRAD2, LENG9, LGALS9, LGALS9B, LGALS9C, LMBRD2, LMF2, LMOD1, LNP1, LONRF1, LPL, LRIT2, LRRC20, LRRC30, LRRC36, LRRC39, LRRC40, LRRC43, LRRC4B, LRRC57, LRRC63, LRRC66, LRRC69, LRRC70, LRRC73, LRRIQ1, LRRIQ4, LRRN4, LRTM2, LRTM3, LSMEM1, LSMEM2, LY75-CD302, LYG1, LYPD4, LYPD5, LYPD6B, LYRM9, LYSMD1, LYZL1, LZTR1, MAB21L3, MAGEB18, MAGIX, MANBAL, MANSC4, MAP1LC3B2, MAP2K4, MAP3K1, MAP3K13, MAPK1, MAPK14, MAPK3, MAPK8, MAPT, MATCAP2, MBLAC1, MBTPS1, MCF2L2, MDM2, MEDAG, MELK, MEN1, MET, METTL16, METTL24, METTL25, METTL4, MFSD6L, MIA, MIB1, MIER2, MIER3, MISO1, MITD1, MKI67, MLH1, MLPH, MMP1, MMP11, MMP13, MMP14, MMP2, MMP7, MMP9, MNMIP1, MOB3A, MORN1, MOSPD2, MROH2B, MROH6, MROH7, MROH8, MROH9, MRPL19, MS4A15, MSANTD4, MSH2, MSX2, MT1HL1, MTFR1L, MTIF3, MTMR10, MTOR, MUC1, MVB12A, MVB12B, MYB, MYBBP1A, MYBL2, MYBPHL, MYC, MYLK4, MYO15B, MYO7A, MYRFL, NAA40, NANOGNB, NAT1, NCAM1, NCMAP, NCOA3, NCOR1, NDRG1, NELFB, NF1, NF2, NFKB1, NFKBIA, NFXL1, NHLRC3, NHSL1, NHSL2, NIPAL1, NKAPL, NOPCHAP1, NOTCH1, NOTCH2, NOTO, NOXRED1, NPIPA5, NPIPA8, NPIPB6, NPIPB9, NR2F1, NR3C1, NR4A1, NRAS, NRG1, NRN1L, NRXN1, NT5C1B-RDH14, NT5C3B, NT5DC4, NTAQ1, NTMT2, NTPCR, NTRK2, NTRK3, NUDCD2, NUP210L, NUP62CL, NUTM2B, NUTM2D, NUTM2F, NUTM2G, NXPE1, NXPE2, OCSTAMP, ODAD3, OGFOD2, OLAH, OR10A2, OR10A3, OR10A4, OR10A6, OR10A7, OR10AD1, OR10AG1, OR10C1, OR10D3, OR10G2, OR10G3, OR10G7, OR10G8, OR10G9, OR10H2, OR10H4, OR10H5, OR10J1, OR10J5, OR10K1, OR10K2, OR10P1, OR10Q1, OR10R2, OR10S1, OR10T2, OR10V1, OR10W1, OR10X1, OR10Z1, OR11A1, OR11G2, OR11H12, OR11H4, OR11L1, OR12D3, OR13A1, OR13C2, OR13C3, OR13C4, OR13C5, OR13C8, OR13C9, OR13D1, OR13F1, OR13H1, OR13J1, OR14A16, OR14C36, OR14J1, OR14K1, OR1B1, OR1D5, OR1E1, OR1E2, OR1G1, OR1I1, OR1J1, OR1J2, OR1J4, OR1K1, OR1L3, OR1L4, OR1L6, OR1L8, OR1M1, OR1N1, OR1S1, OR1S2, OR2A1, OR2A12, OR2A14, OR2A2, OR2A42, OR2AG1, OR2AG2, OR2AK2, OR2B11, OR2B2, OR2C3, OR2D3, OR2F2, OR2G2, OR2G3, OR2G6, OR2J2, OR2K2, OR2L13, OR2L2, OR2L3, OR2L8, OR2M2, OR2M5, OR2S2, OR2T1, OR2T10, OR2T11, OR2T12, OR2T2, OR2T27, OR2T29, OR2T3, OR2T33, OR2T34, OR2T35, OR2T4, OR2T5, OR2T6, OR2T8, OR2V1, OR2V2, OR2Y1, OR2Z1, OR3A1, OR3A2, OR4A15, OR4A47, OR4B1, OR4C12, OR4C15, OR4C16, OR4C3, OR4C6, OR4D1, OR4D10, OR4D5, OR4D6, OR4D9, OR4F17, OR4K1, OR4K13, OR4K14, OR4K15, OR4K17, OR4K2, OR4K5, OR4L1, OR4M1, OR4N2, OR4N4, OR4N5, OR4P4, OR4Q3, OR4S1, OR4S2, OR4X1, OR4X2, OR51A2, OR51A4, OR51A7, OR51B2, OR51B4, OR51B5, OR51B6, OR51D1, OR51F1, OR51F2, OR51G1, OR51G2, OR51I1, OR51M1, OR51Q1, OR51T1, OR51V1, OR52A1, OR52A5, OR52B2, OR52B4, OR52B6, OR52D1, OR52E2, OR52E4, OR52E6, OR52E8, OR52H1, OR52I1, OR52I2, OR52J3, OR52K1, OR52K2, OR52L1, OR52M1, OR52N1, OR52N2, OR52N4, OR52N5, OR52R1, OR52W1, OR56A1, OR56A3, OR56A4, OR56B1, OR56B4, OR5A2, OR5AC2, OR5AK2, OR5AP2, OR5AR1, OR5AS1, OR5AU1, OR5B12, OR5B17, OR5B2, OR5B21, OR5B3, OR5C1, OR5D13, OR5D14, OR5D16, OR5D18, OR5H1, OR5H14, OR5H15, OR5H2, OR5H6, OR5J2, OR5K1, OR5K2, OR5K3, OR5K4, OR5L1, OR5L2, OR5M1, OR5M10, OR5M11, OR5M3, OR5M8, OR5M9, OR5P2, OR5P3, OR5T1, OR5T2, OR5T3, OR5V1, OR5W2, OR6B2, OR6B3, OR6C1, OR6C2, OR6C3, OR6C4, OR6C6, OR6C65, OR6C68, OR6C70, OR6C74, OR6C76, OR6F1, OR6K2, OR6K3, OR6K6, OR6M1, OR6N1, OR6N2, OR6P1, OR6S1, OR6T1, OR6V1, OR6X1, OR6Y1, OR7A10, OR7A17, OR7A5, OR7C2, OR7D2, OR7E24, OR7G1, OR7G2, OR7G3, OR8B12, OR8B4, OR8B8, OR8D1, OR8D2, OR8D4, OR8G5, OR8H1, OR8H2, OR8H3, OR8I2, OR8J1, OR8K1, OR8K3, OR8K5, OR8U1, OR8U3, OR9A2, OR9A4, OR9G1, OR9G4, OR9K2, OR9Q1, OR9Q2, OSGEPL1, OTOL1, OVCH1, OXER1, OXNAD1, PABIR1, PABIR3, PABPC1L2B, PABPC4L, PAGE2B, PALB2, PALS1, PARP1, PARP16, PATE2, PATE3, PATE4, PAWR, PBRM1, PCED1B, PCMTD1, PCNA, PCYOX1L, PDE6B, PDGFRA, PDZD9, PEDS1, PEDS1-UBE2V1, PEX39, PGBD2, PGBD4, PGR, PHAF1, PHF13, PHF6, PHGDH, PHLDB3, PHYHD1, PIERCE2, PIK3CA, PIK3R1, PLA2G2A, PLA2G2C, PLA2G4E, PLA2G4F, PLA2G7, PLAC8L1, PLAU, PLAUR, PLCG1, PLD5, PLEKHD1, PLEKHG7, PLEKHH3, PLEKHN1, PLSCR5, PMS2, PNLDC1, POC1B-GALNT4, PODNL1, POLQ, POLR1F, POLR1G, POLR3H, POM121L12, POM121L2, POTEC, POTEF, POU5F2, PP2D1, PPAN-P2RY11, PPARA, PPARG, PPIAL4A, PPM1D, PPP1R36, PPP1R37, PRAMEF1, PRAMEF10, PRAMEF11, PRAMEF12, PRAMEF14, PRAMEF15, PRAMEF17, PRAMEF19, PRAMEF2, PRAMEF20, PRAMEF4, PRAMEF7, PRAMEF8, PRDM1, PREX2, PRKCA, PRLR, PRPF40B, PRR14L, PRR22, PRR23A, PRR23B, PRR23C, PRR23E, PRRC2B, PRRT4, PRSS35, PRSS37, PRSS38, PRSS57, PRSS58, PSAPL1, PSD4, PSKH2, PSMB5, PSMC4, PSMD9, PTEN, PTGES3L, PTGES3L-AARSD1, PTGS1, PTGS2, PTHLH, PTPDC1, PTPRD, PTRH1, PTTG1, PUM1, PXT1, R3HCC1, R3HDM2, R3HDML, RAB19, RAB39A, RAB40A, RAB41, RAC1, RAD21L1, RAD51AP2, RAD51D, RANBP6, RASL12, RB1, RBAK-RBAKDN, RBM18, RBM27, RBM41, RBM43, RBM44, RBM46, RBMX2, RBMXL3, REDIC1, REEP5, RER1, RERGL, RET, RFESD, RFPL4AL1, RFX8, RGS16, RHBDD3, RHOA, RHOXF2B, RIMOC1, RINL, RLIG1, RNASE10, RNASE11, RNASE12, RNASE13, RNF113B, RNF122, RNF133, RNF148, RNF175, RNF185, RNF222, RNF34, ROPN1B, RPL10L, RPP38, RPS10-NUDT3, RPS14, RPS6KB1, RPS6KL1, RRM2, RSPH10B2, RUFY4, RUNX1, RUNX2, RUSF1, RWDD1, RWDD2A, RWDD4, S100A6, SAAL1, SACK1F, SALL4, SAMD3, SAMD7, SAPCD1, SATL1, SBK2, SCGB2A1, SCGB2A2, SCML4, SCP2D1, SCRT2, SDSL, SELPLG, SERPINA11, SERPINE3, SERPINF1, SETD2, SETD4, SETD9, SF3A1, SF3B1, SFRP1, SGK1, SH2D4B, SH2D7, SHCBP1L, SIGLECL1, SIRAL2, SIRPB2, SIRPD, SKIDA1, SLC16A13, SLC22A3, SLC23A3, SLC35A4, SLC35F1, SLC35F5, SLC35G3, SLC35G6, SLC39A6, SLC5A9, SLC9C2, SMAD2, SMAD3, SMAD4, SMAGP, SMARCA4, SMARCD1, SMCO1, SMCO2, SMCO3, SMIM10, SMIM12, SMIM21, SMIM43, SMOX, SMURF2, SNAI1, SNAI2, SNAP47, SNRNP35, SNURF, SNX22, SNX25, SNX29, SOAT1, SOCS1, SOCS3, SOWAHB, SOWAHD, SP1, SP3, SP4, SPACA7, SPACDR, SPAG9, SPARC, SPATA21, SPATA3, SPATA31A1, SPATA31D1, SPATA31E1, SPATA31F1, SPATA31G1, SPATA31H1, SPATA32, SPATA6L, SPATS1, SPDEF, SPDYE2B, SPEN, SPINK14, SPINK8, SPMIP2, SPMIP9, SPRYD3, SPRYD4, SQSTM1, SRBD1, SRC, SREBF1, SRRM3, SRRM5, SRSF5, SSMEM1, SSX4B, STAG2, STAT3, STAT5B, STEEP1, STK11, STK32A, STK32C, STMN4, STMND1, STON1-GTF2A1L, STPG2, STS, STX19, SVIP, SWT1, SYAP1, SYCE1L, SYK, SYNPO2L, SYNPR, SYPL2, SYT1, SYTL3, TAMALIN, TASL, TATDN3, TBC1D21, TBC1D26, TBC1D28, TBCCD1, TBL1XR1, TBX3, TCAIM, TCEAL5, TCEANC, TCERG1L, TCF12, TCHHL1, TCP11L2, TEDDM1, TEKT4, TEKTIP1, TEKTL1, TENM1, TERT, TET2, TEX26, TEX264, TEX29, TEX35, TEX36, TEX9, TF, TFAP2A, TFRC, THBS1, THRSP, THSD7B, THUMPD3, TIGD4, TIMP2, TKTL2, TLDC2, TM4SF19, TMCO4, TMCO5A, TMED6, TMED8, TMEM106A, TMEM116, TMEM117, TMEM132C, TMEM140, TMEM141, TMEM145, TMEM151B, TMEM161B, TMEM167B, TMEM169, TMEM170B, TMEM171, TMEM178A, TMEM179, TMEM179B, TMEM182, TMEM190, TMEM196, TMEM198, TMEM200A, TMEM200C, TMEM202, TMEM212, TMEM213, TMEM215, TMEM219, TMEM220, TMEM225, TMEM229A, TMEM234, TMEM235, TMEM236, TMEM239, TMEM242, TMEM248, TMEM252, TMEM253, TMEM254, TMEM31, TMEM39B, TMEM40, TMEM42, TMEM45B, TMEM52, TMEM52B, TMEM53, TMEM62, TMEM63C, TMEM68, TMEM72, TMEM81, TMEM82, TMEM86A, TMEM89, TMPRSS11B, TMPRSS11F, TMPRSS12, TMPRSS7, TMUB2, TNFSF12-TNFSF13, TOMM20L, TOP2A, TP53, TP53TG3D, TP63, TPRG1, TRAPPC13, TRIM38, TRIM39-RPP21, TRIM43, TRIM49B, TRIM49C, TRIM51, TRIM6-TRIM34, TRIM77, TRIML1, TRMT10B, TRMT2B, TRPC7, TSC1, TSGA13, TSLIG3C, TSPAN11, TSPAN17, TSPAN19, TSPYL4, TSPYL6, TTC16, TTC24, TTC27, TTC36, TTC9C, TTLL10, TTLL11, TTLL2, TUBAL3, TVP23A, TVP23C, TVP23C-CDRT4, TYMS, TYR, UBAP1L, UBASH3B, UBE2C, UBE2J2, UBE2T, UBE2U, UBOX5, UBQLNL, UBR5, UCMA, UCP1, UCP2, USP4, USP43, USP50, USP51, UTP6, VCF2, VDR, VEGFA, VEGFC, VIM, VN1R4, VSIG8, VSTM2A, VSTM2B, VSTM5, VWA3A, VWA5B1, VWA5B2, VWC2L, VWDE, WDR27, WDR31, WDR44, WDR54, WDR55, WDR5B, WDR64, WDR75, WDR86, WDR87, WDR88, WDR93, WDSUB1, WFDC10A, WFDC10B, WFDC11, WFDC6, WFDC9, WT1, WWC1, WWOX, XAGE5, XKR4, XKR6, XKR7, XKR8, XRCC5, YIPF7, YLPM1, ZAR1L, ZBTB26, ZBTB3, ZBTB37, ZBTB44, ZBTB45, ZBTB8B, ZC2HC1B, ZC3H10, ZC3H11D, ZC3H6, ZC3H7A, ZCCHC13, ZCCHC17, ZCWPW2, ZDHHC1, ZDHHC18, ZDHHC22, ZFP14, ZFP69B, ZFP82, ZFP92, ZIM2, ZIM3, ZKSCAN2, ZKSCAN7, ZMAT2, ZMYM3, ZNF106, ZNF221, ZNF223, ZNF229, ZNF230, ZNF28, ZNF280A, ZNF280B, ZNF280C, ZNF283, ZNF285, ZNF30, ZNF311, ZNF319, ZNF324B, ZNF347, ZNF354B, ZNF354C, ZNF385C, ZNF391, ZNF404, ZNF415, ZNF416, ZNF417, ZNF418, ZNF425, ZNF429, ZNF431, ZNF433, ZNF438, ZNF439, ZNF440, ZNF441, ZNF442, ZNF445, ZNF454, ZNF471, ZNF474, ZNF48, ZNF484, ZNF485, ZNF486, ZNF491, ZNF492, ZNF493, ZNF497, ZNF501, ZNF502, ZNF507, ZNF511, ZNF512, ZNF519, ZNF525, ZNF530, ZNF534, ZNF541, ZNF544, ZNF546, ZNF547, ZNF548, ZNF554, ZNF555, ZNF556, ZNF558, ZNF560, ZNF561, ZNF562, ZNF563, ZNF564, ZNF566, ZNF57, ZNF574, ZNF575, ZNF577, ZNF578, ZNF579, ZNF583, ZNF584, ZNF586, ZNF587B, ZNF594, ZNF595, ZNF596, ZNF605, ZNF607, ZNF608, ZNF610, ZNF614, ZNF615, ZNF619, ZNF620, ZNF621, ZNF624, ZNF625, ZNF626, ZNF648, ZNF66, ZNF660, ZNF662, ZNF665, ZNF672, ZNF675, ZNF676, ZNF679, ZNF680, ZNF681, ZNF688, ZNF691, ZNF700, ZNF705A, ZNF708, ZNF709, ZNF710, ZNF714, ZNF716, ZNF726, ZNF728, ZNF730, ZNF732, ZNF736, ZNF740, ZNF747, ZNF749, ZNF763, ZNF764, ZNF766, ZNF772, ZNF773, ZNF774, ZNF775, ZNF776, ZNF780B, ZNF783, ZNF784, ZNF785, ZNF786, ZNF787, ZNF791, ZNF792, ZNF799, ZNF800, ZNF804B, ZNF808, ZNF813, ZNF816, ZNF821, ZNF830, ZNF835, ZNF836, ZNF837, ZNF841, ZNF843, ZNF844, ZNF845, ZNF846, ZNF850, ZNF852, ZNF853, ZNF860, ZNF878, ZNF879, ZNF880, ZNG1E, ZNHIT6, ZSCAN1, ZSCAN23, ZSCAN29, ZSCAN5B, ZSWIM1, ZSWIM2, ZSWIM3, ZSWIM4, ZSWIM5
Column: 41467_2024_50426_MOESM4_ESM.xlsx-Fig_S4d-Gene

Paper: PMC11252405 (part 4 of 4)
